Source: Rummagene, which extracts columns of genes from supplementary tables. Genes are given as human symbols even where the study used another organism, and not in the table's order.

Genes (159): ACBD3, ADAM28, AGAP1, ALG13, ANK3, APOBEC3A, AREG, ARIH1, ARL4A, ATF3, ATP1B1, BHLHE40, BTG2, BTG3, CCL20, CCL4, CCNH, CCR1, CCR6, CD44, CD83, CDKN1A, CEBPD, CFAP20, CPD, CREM, CYLD, DDX17, DICER1, DUSP1, DUSP10, DUSP2, DUSP5, EGR1, ELL2, ENC1, EPAS1, FEM1C, FNDC3B, FOS, FOSB, FOSL2, FTH1, FZD6, G0S2, GABPB1, GADD45A, GADD45B, GNA13, HERC5, HES1, HSPA13, ID1, IDS, IER2, IER3, IER5, IFI27, IFI44, IFI44L, IFI6, IFIT1, IFIT3, IFNGR1, IKZF5, IL18RAP, IRS2, JMJD6, JUN, JUNB, JUND, KIF5C, KLF4, KLF6, KLHL26, KLHL7, LAIR2, LAMP3, LMNA, LTK, LYN, MAF, MAFB, MAFF, MAP4K3, MARCKS, MCL1, ME1, MED21, MLF1, MX1, NAMPT, NAP1L3, NCAM1, NFIL3, NFKBIA, NR1D2, NR4A2, NR4A3, NUP98, NXT1, PDE4B, PDE4D, PELI2, PER1, PERP, PFKFB3, PHLDA1, PIK3R1, PLCL1, PLK2, PLXND1, PMAIP1, PPP1R15A, PSPH, PTGER4, PTGS2, PTP4A1, PTS, RAB8B, RGCC, RGS1, RGS2, RHOB, RMND5A, ROBO1, RORA, S100B, SCRN1, SEC14L1, SERTAD3, SF1, SIK1, SKIL, SLC35F5, SLC7A5, SMAD7, SPRY1, STK17B, TCEAL2, TENT5A, TENT5C, TLE1, TNFAIP3, TRIB1, TSPYL5, TUBB2A, URB1, UTS2, WDR33, YES1, ZBTB16, ZC3H12A, ZFAND5, ZFP36, ZFX, ZNF165, ZNF331, ZNF614
Column: pone.0033356.s001.xls-down2fold-Unnamed_3
Caption: T cells from chronic HBV (CHB) patients and healthy donors (HD). As shown in **Table S1**  Human CD8+ T cells were purified using positive selection beads from three healthy donors and three chronic HBV patients. The purity was higher than 90% as assessed by flow cytometric analysis. Total RNA was extracted using mirVana kit. Total RNA (200 ng) was used for microarray hybridization. Differential gene expression was analyzed using one-way ANOVA. Genes that showed dramatically changed (fold change>2.0, p<0.05) were shown in the table.(XLS)  Click here for additional data file

Genes (15): CBR4, GBP1, HBB, HERC4, HLA-DRB4, KHDC4, KLHL22, KLRC4, LRIF1, MID1, NMT2, NQO2, NUP43, TEP1, ZNF573
Column: pone.0033356.s001.xls-up2fold-Unnamed_3

Genes (421): ABCB6, ABCF3, ABHD18, ACBD3, ACOX3, ACRV1, ACSM5, ACTMAP, ADAM29, ADAMTS2, ADCY3, ADD3, ADH1B, AFF4, AGFG1, AGPS, AKR7A3, AMBP, AMMECR1, AMOT, ANGEL2, APBB1IP, APCS, APIP, ARHGEF7, ARL17A, ARL4A, ARL4C, ARL8B, ARMH3, ASAP3, ATF3, ATG13, ATP13A3, ATP5F1E, ATP6V1H, AVL9, B4GALT1, B4GALT4, BABAM1, BAG5, BAZ2A, BCAM, BCAN, BCAT2, BCL2L13, BRCC3, BRIP1, BTBD1, BTBD7, BTG2, C8B, CACFD1, CALML3, CAMK2A, CAMK2B, CAMK2G, CAPN10, CAPN6, CAPZB, CARD8, CASP2, CASP6, CBX3, CCDC144A, CCDC93, CD177, CD40, CDC5L, CDH15, CDKN1A, CEACAM5, CEP85, CHST5, CLINT1, CMKLR2, CNOT4, COPS3, COX15, CSNK1G2, CSNK2A1, CSTF1, CWC25, CXCR4, CYP2A6, CYP2D6, CYP3A43, CYP4A11, CYTIP, DBT, DCTN5, DDX28, DDX6, DENR, DERA, DHX8, DHX9, DNAH2, DOK4, DOP1A, DPF2, DRD2, DUSP10, DUSP11, DUSP8, DYRK1A, DZIP1, ECD, EIF4E, EIF4E2, ELF1, ELL2, ELL3, EML4, ERAP1, ESR2, ETV1, ETV3, EXT2, FAF1, FAF2, FAM234B, FBXL18, FBXO42, FGFR1, FNBP1, FNDC3A, FOSB, FTH1, FUBP3, FXR2, GABPB1, GADD45B, GALC, GART, GBX1, GDF3, GDPD3, GFPT2, GH2, GLE1, GLS, GLUD2, GM2A, GOLGA4, GOLGB1, GRIK3, GRIN1, GRK2, GRM1, GTF2H3, GTSE1, GYPB, H3-3B, H3C1, H6PD, HAUS2, HDAC1, HES1, HFE, HMGCR, HNF1A, HOXD9, HRH4, HSPA14, HTR1E, ID1, IER3, IER5, IFNGR1, IFRD1, IFT25, IL26, IMPA1, INHBA, INSIG1, IRF6, ITPA, ITSN2, IVD, JADE2, JADE3, JMJD6, KCNA4, KHDC4, KHDRBS1, KHK, KIF16B, KLHL18, KLHL22, KLHL26, KTN1, L3MBTL1, LAMP1, LARP4B, LARS1, LCK, LCT, LMNA, LRCH3, LRRC40, LTBP4, MADD, MAGEA3, MAGEB4, MAP3K12, MAP3K4, MBNL1, MCL1, MEAK7, MED8, MINK1, MMP24, MSH6, MTDH, MTF2, MTMR1, MTMR2, MTRF1L, MVK, MYH4, MYH7B, MYO7B, MYOZ2, N4BP1, NAA40, NACA2, NBAS, NCLN, NCR1, NDEL1, NDST1, NELFA, NFATC2IP, NIPBL, NLRX1, NR1H2, NR1H3, NR3C1, NR6A1, NRF1, NSD3, NSUN3, NUP50, NUP98, NXPE4, NXT1, ODC1, OPHN1, OR12D3, OSBPL2, OSER1, PAK2, PBRM1, PCDH8, PDCD2, PDE4B, PDE4C, PDS5B, PECAM1, PER2, PEX2, PGGT1B, PIN4, PIP4K2B, PLAGL2, PLAU, PLD2, PLEKHG3, PLTP, PML, PNMT, POLDIP3, POLR1B, POLR2K, POU2F2, PPIL6, PPM1D, PPP1R3C, PPP3R1, PPP6R2, PRDX2, PRKCQ, PRP4K, PRSS2, PTCRA, PTPN1, RAB22A, RAB2A, RAB8B, RAE1, RALGPS1, RANBP2, RBMS2, RCOR1, REL, RFC1, RGS16, RHD, RHEB, RHOD, RHOT1, RIOK2, RNF39, RNF7, RO60, RPA1, RPL23A, RPL35A, RPL38, RRP15, RUBCN, SART3, SCAF8, SCARB2, SCLY, SCRN1, SEC14L1, SEMA3B, SEMA6B, SEMA6D, SERP1, SERPINA7, SH2D3A, SHMT1, SIRT3, SLC12A4, SLC16A6, SLC23A2, SLC25A12, SLC33A1, SLC34A1, SLC4A1, SLC4A3, SLC7A5, SLCO1A2, SLIRP, SMAD7, SMC5, SMCP, SNW1, SNX1, SNX4, SORT1, SPACA9, SPDEF, SPG21, SPOCK2, SQSTM1, SRP9, SRSF2, SRSF3, SRSF7, SSBP1, SSRP1, STAG1, STAG2, STEAP1, STX4, SUV39H2, SYDE1, TACSTD2, TAOK1, TBXT, TCAF1, TCF3, TECPR2, TFDP2, TGFBR1, TIMM10B, TM2D1, TM7SF3, TMED1, TMEM63A, TMLHE, TMT1A, TP53I11, TP73, TPP1, TRA2B, TRAPPC10, TRAPPC3, TRHDE, TRIM10, TRIM14, TSC22D2, TSC22D3, TSLIG2, TSPAN9, TUBA4B, TWSG1, U2SURP, UBA2, UBAP1, UBE2E1, UBE2I, UBE2N, UBR2, UPF3A, URB1, UROD, USH1C, VAPA, VPS13C, WDR33, WNK1, YAF2, YTHDC2, ZBTB16, ZFAND5, ZFP36, ZFYVE16, ZMIZ2, ZMYND8, ZNF280B, ZNF354A, ZNF410, ZNF440, ZNF574, ZNF710, ZYX
Column: pone.0033356.s001.xls-p0_01-Unnamed_3

Genes (34): ACBD3, ARL4A, ATF3, BTG2, CDKN1A, DUSP10, ELL2, FOSB, FTH1, GABPB1, GADD45B, HES1, ID1, IER3, IER5, IFNGR1, JMJD6, KHDC4, KLHL22, KLHL26, LMNA, MCL1, NUP98, NXT1, PDE4B, RAB8B, SCRN1, SEC14L1, SLC7A5, SMAD7, URB1, WDR33, ZBTB16, ZFP36
Column: pone.0033356.s001.xls-overlap-Unnamed_3

Paper: PMC3302862
